Paper: PMC3720605
Gene lists read by software from the paper's tables and supplementary files (Rummagene). Names were converted to human gene symbols, whatever the organism studied; row order is not kept.

Column: oncotarget-04-572-s001.xlsx-supp_table_1a-Exomic_Sequencing_of_Four_Rare_Central_Nervous_System_Tumor_Types_-_Bettegowda_et_al
Caption: tumors and TP53, BAP1, CHERP, FLRT2, and RNF43 were each mutated in 2 tumors (**Supplementary Table 1a**)
Genes (81): PRKRA, TRPM6, DCSTAMP, AQP12A, TTC23, CTNNA3, NDST4, BCORL1, PAM, ITGA8, FMR1, MRPL37, MFF, WIF1, TRIP11, OLR1, RB1CC1, PTPN11, PDLIM2, CCDC88A, RB1, CAPN5, GJA1, INHBB, BRAF, GPRC6A, ARHGAP5, OR7A17, DNAH3, FLRT2, TH, TSHZ2, DHFR2, TSC2, WDR59, PDILT, PAX4, TP53, PCDH18, PIK3R1, EWSR1, HSPA9, VPS13B, HYOU1, IL32, ADCY9, ACTR5, QRICH2, HSPA5, RNF144B, M6PR, SAMD15, FCRL4, ZNF613, TBX20, PLCB1, KCNJ11, SV2B, FNDC3A, CHERP, RNF217, QSER1, RNF43, SLC41A3, PTGS2, NF1, PCDHA3, IGSF6, PASD1, KCNA10, PRKG2, DNAAF8, XCL2, TMEM132D, PDGFRA, SEMA4F, ZGPAT, ACBD5, IQCE, BAP1, CSTF2

Column: oncotarget-04-572-s001.xlsx-supp_table_1a-Unnamed_1
Caption: tumors and TP53, BAP1, CHERP, FLRT2, and RNF43 were each mutated in 2 tumors (**Supplementary Table 1a**)
Genes (80): PDGFRA, PAX4, CHERP, HYOU1, ITGA8, EWSR1, ADCY9, RNF43, HSPA9, PIK3R1, SLC41A3, SAMD15, DNAH3, TH, MFF, HSPA5, CAPN5, PAM, QRICH2, OLR1, IGSF6, IL32, KCNA10, QSER1, RB1CC1, TP53, PLCB1, INHBB, BCORL1, DCSTAMP, TRIP11, IQCE, OR7A17, WDR59, PDILT, BAP1, SV2B, GJA1, AQP12A, RB1, ZNF613, FCRL4, CCDC88A, ZGPAT, BRAF, ARHGAP5, WIF1, NF1, KCNJ11, PRKG2, TMEM132D, NDST4, SEMA4F, RNF217, PRKRA, DHFR2, FLRT2, PTGS2, TSC2, MRPL37, XCL2, TTC23, ACTR5, CTNNA3, PDLIM2, PCDH18, PTPN11, GPRC6A, ACBD5, M6PR, TRPM6, RNF144B, DNAAF8, FMR1, CSTF2, TBX20, PASD1, VPS13B, TSHZ2, FNDC3A

Column: oncotarget-04-572-s001.xlsx-supp_table_1b-Supplementary_Table_1b_List_of_Mutations_from_PGBM_Discovery_Samples
Caption: tumors and TP53, BAP1, CHERP, FLRT2, and RNF43 were each mutated in 2 tumors (**Supplementary Table 1a**)
Genes (341): TAF1B, OR2T11, GOLGB1, HDAC7, NEO1, TMTC2, MYO7B, ZNF100, BCL11A, CDH26, TRMT44, PPP2R3C, TEX14, DCP1B, PRPF8, SPEG, AHNAK, ZNF821, VCX2, EIF2AK1, IL12RB2, INTU, ECPAS, SERPINB4, CDADC1, CKM, MYBPC1, NUP205, DDX60, ASIC4, CACNA1I, ICAM5, CCND2, PPP1R3A, HYAL4, RAB8A, MAP3K7CL, PCSK5, ZNF229, UNC80, MRPS14, CRB2, LRP2, PTPRU, ARHGAP6, DNAH6, SCN5A, ZNF99, C6orf163, TRAPPC6B, INPP5D, SMARCD3, MIDEAS, TENM1, SLC25A25, ZNF787, RB1, KBTBD6, AMBRA1, ABCB5, LRRC7, RBM39, INTS12, ATM, PIK3C2G, RASA3, MACF1, FTMT, RAB34, PTPN14, WDR19, NMBR, DPYD, ATXN3, GIT1, MYO19, ZNF165, CLEC6A, FHL1, MN1, RABEP1, FRMPD3, TGFBR1, NAPA, GREB1L, KNTC1, PLXNA2, CD14, TRIP11, CEL, NKAIN1, ITGB5, POU2F2, EML4, TTN, NPC1L1, LMO7, TMEFF2, ZNF217, TRPV6, ATPAF2, AGPAT4, RBAK, GPR83, CPO, ABCC5, TNFSF4, PTPRH, CASS4, PUM2, CBL, SPATA13, NUP188, WNK1, FASTKD5, FMN1, VN1R1, MATN2, HOXA6, TRIP12, GPR4, HDHD3, GAD2, KIF16B, IL1R1, GFRA1, SEMA3A, MAST2, MAGEC1, VMP1, SKP2, KPTN, RGP1, CFTR, EDEM1, CLDN17, TMC8, SUPT6H, PDHA2, GFRAL, DCAF5, LAMTOR4, ABCB11, ESYT1, WWC1, SPATA22, FMO4, DNAH11, PCLO, TXNDC12, FAT4, NLRP13, BRAF, CEACAM5, DMPK, BRCA2, E2F7, NCSTN, ATG7, CIBAR1, SLC35D4, STXBP5L, PCSK9, OR13C3, TRAP1, LRRC36, TCOF1, ACACA, MCF2L2, CDKN1B, VEPH1, TTF2, RYR3, ATRX, R3HCC1L, WDR24, ENPP4, TP53, COL11A1, PKHD1L1, ZNF282, TEKT2, LAMA4, FRMPD4, ZFHX3, HIVEP2, PTPRB, FILIP1L, CAVIN2, SYK, ARHGAP40, OR7D4, HCFC2, VSX2, KPNA3, SCNN1D, XKR4, HACD1, SNX9, H3-3A, HOXA1, SLC22A2, OR1L8, SLC22A10, SETX, KIAA1217, WDFY4, AZGP1, DEPDC5, AKAP3, UGT2B7, BPNT1, WDR90, SH3BP5L, ZNF471, DMD, IDH1, LPCAT1, OPN4, ATP13A2, SDCBP2, MATR3, EGFR, DCBLD1, QSOX1, TMEM117, BRD8, AQP7, PRMT9, PPP6R2, CARM1, CLSTN3, XPO1, COL12A1, ABCC9, BLZF1, GBA2, ARHGEF6, OLFML2A, FDXR, SLC16A1, C7, MYO1B, IFT172, HS3ST2, LRRIQ1, TUBA3C, EIF3A, LTF, ELFN1, RRP12, MARCHF9, FHDC1, ADAR, NAB2, IDH3G, EHD3, XIRP1, BRPF3, TIMD4, EFCAB7, MYOM3, GJA8, HIVEP3, DNAH14, CCDC60, LIN37, ALPI, MMRN1, FZD7, SHOC1, ABHD8, ABCB7, RIMS2, RHOT1, OSBP2, MYH1, FGF12, CD24, OR4D9, HUS1B, IFT122, CFAP74, NF1, FBXL5, ENOSF1, LAMB2, TBC1D1, OR51B2, LRRFIP1, KCNS2, CCDC78, NTN5, CIT, CSMD1, IL16, COL9A3, PYGB, TG, GRIA3, DUSP22, SLC10A4, MET, PDGFRA, ESCO2, DSG3, NKTR, STK4, LTA4H, HR, SETD2, SFPQ, ZNF292, ARNT2, LARP1, LHB, DRD1, EIF3G, ROBO3, ZNF407, GPRASP2, PARD3, ATG2A, PNLDC1, SI, ADAMTS15, KIAA0586, CHID1, TRDN, BHMT, ENPP7, PSPC1, SYCP2, COL5A1, LAMB4, TP53BP1, GUCY2C, TCP11, IRF2BP1, ZNF462, CD84

Column: oncotarget-04-572-s001.xlsx-supp_table_1b-Unnamed_1
Caption: tumors and TP53, BAP1, CHERP, FLRT2, and RNF43 were each mutated in 2 tumors (**Supplementary Table 1a**)
Genes (308): NMBR, DMPK, ZNF407, RHOT1, AQP7, DMD, SCNN1D, NKTR, TRIP11, TGFBR1, MYOM3, FRMPD4, EIF2AK1, TRAPPC6B, LRRC36, MATR3, FDXR, XKR4, ASIC4, EHD3, DDX60, SPATA22, IFT122, LRRFIP1, SUPT6H, FASTKD5, HCFC2, IDH1, LAMA4, MCF2L2, TP53BP1, PNLDC1, GPR4, R3HCC1L, UGT2B7, STXBP5L, RBAK, ABCC5, LAMTOR4, SLC10A4, PPP1R3A, IFT172, NAB2, ATG2A, SLC25A25, AMBRA1, ABHD8, OR1L8, CCDC60, ECPAS, SDCBP2, QSOX1, LHB, RABEP1, CHID1, SMARCD3, ESYT1, GPRASP2, LAMB2, PRMT9, FHDC1, SYK, ZNF471, ESCO2, ATRX, TBC1D1, PRPF8, ICAM5, H3-3A, ARHGAP6, RIMS2, TRMT44, ZNF100, VSX2, MRPS14, DRD1, TRAP1, RBM39, CEACAM5, AGPAT4, SPATA13, NTN5, TMEFF2, FILIP1L, E2F7, ARHGEF6, SETX, HDHD3, TTN, TUBA3C, SNX9, DPYD, WDR90, CCND2, CACNA1I, SLC22A10, LRRIQ1, PTPRU, SKP2, MYH1, WDR24, PTPRH, CIT, ZNF462, MMRN1, CD84, BPNT1, CDH26, SI, SLC22A2, MIDEAS, FTMT, MET, C6orf163, INPP5D, CARM1, COL11A1, LARP1, FZD7, HIVEP3, RAB8A, GBA2, KBTBD6, BRCA2, OSBP2, CLSTN3, TEX14, MAP3K7CL, FRMPD3, ZNF821, EIF3G, ABCC9, IL16, CD14, DCP1B, VCX2, GRIA3, CAVIN2, TRPV6, ATPAF2, EML4, FBXL5, HDAC7, TG, HOXA1, PLPPR3, INTS12, ENPP4, NKAIN1, GIT1, LPCAT1, AKAP3, EGFR, HIVEP2, IRF2BP1, NEO1, ZNF165, TMC8, BRAF, CDADC1, ATM, PPP6R2, CFAP74, SH3BP5L, COL12A1, SHOC1, LAMB4, TIMD4, BRPF3, IL1R1, PLXNA2, GPR83, VEPH1, ABCB5, RASA3, DCBLD1, BLZF1, NF1, TP53, EFCAB7, CLDN17, TEKT2, SLC16A1, EIF3A, LTA4H, VN1R1, ZNF282, PDGFRA, ZNF787, PARD3, DSG3, CKM, TCP11, MN1, TCOF1, PYGB, CLEC6A, AZGP1, CRB2, NAPA, HOXA6, PCSK9, FHL1, RRP12, CASS4, ADAR, FAT4, ALPI, COL9A3, CIBAR1, OR4D9, STK4, KIAA1217, GOLGB1, NPC1L1, FGF12, TTF2, SPEG, GAD2, KPTN, CFTR, MYO1B, ENPP7, ATG7, MARCHF9, ATP13A2, HELZ2, LRP2, BHMT, TXNDC12, KIF16B, PUM2, LTF, CBL, SERPINB4, CCDC78, HUS1B, ATXN3, OLFML2A, NUP188, BCL11A, GUCY2C, XIRP1, DCAF5, BRD8, TRIP12, TENM1, TMTC2, COL5A1, WWC1, GFRA1, HYAL4, FMO4, OR13C3, ADAMTS15, SFPQ, DEPDC5, DNAH11, KPNA3, TAF1B, RB1, OPN4, ARNT2, ZNF217, DUSP22, SETD2, SEMA3A, PTPN14, OR7D4, LRRC7, MAGEC1, XPO1, HR, ENOSF1, CDKN1B, CPO, KCNS2, ZFHX3, IDH3G, PPP2R3C, VMP1, HS3ST2, INTU, CEL, C7, SYCP2, EDEM1, RAB34, POU2F2, NUP205, IL12RB2, MYBPC1, AHNAK, SLC35D4, ABCB7, GJA8, PCSK5, PSPC1, CCDC180, HACD1, ITGB5, TNFSF4, PDHA2, NCSTN, MAST2, GFRAL, NLRP13, TMEM117

Column: oncotarget-04-572-s001.xlsx-supp_table_1c-Supplementary_Table_1c_List_of_Mutations_from_IEP_Discovery_Samples
Caption: tumors and TP53, BAP1, CHERP, FLRT2, and RNF43 were each mutated in 2 tumors (**Supplementary Table 1a**)
Genes (92): OR5K3, RTKN2, IER5, TP73, ZC3HC1, KLF14, GRM6, MECP2, TERB2, ABTB3, ROR1, H3C3, SPATA31A1, SLIT1, RASA2, SYNE2, JPH1, TPO, TP53, GGT1, TXNIP, HACD1, CDH8, ZHX3, FCGBP, MORF4L2, OR5P2, EDN3, ARHGAP4, PTEN, HLA-C, GPR62, ISLR2, CLDN22, ZFYVE16, ZNRF4, PDIA2, PTPN5, TRIM73, RBM23, POU2AF2, REDIC1, SORBS2, CFC1, COPB2, CACUL1, RECQL5, RBMXL1, GGTLC1, CPT1A, ARHGAP39, BMP4, GREB1, MKRN3, DTD2, FBN2, IRS4, GYS1, ART1, MST1, C1QTNF8, HILPDA, CPA1, OR8K1, KIAA1217, TGIF1, PIKFYVE, PRAMEF17, KERA, ECHS1, SHPK, KDR, DYNC2I2, ACSM2A, ATG7, MKNK1, CFTR, FOLH1, CD8B, TGM7, VCX3A, SAXO5, CREB3L2, OR52K1, MAP3K7, NOXA1, VAMP1, ANO8, HPCAL1, ZFYVE26, GPSM1, CPXCR1

Column: oncotarget-04-572-s001.xlsx-supp_table_1c-Unnamed_1
Caption: tumors and TP53, BAP1, CHERP, FLRT2, and RNF43 were each mutated in 2 tumors (**Supplementary Table 1a**)
Genes (90): ZC3HC1, EDN3, PTPN5, GPSM1, CFTR, CLDN22, GGT1, CPA1, ECHS1, ZFYVE16, TPO, MAP3K7, RECQL5, HILPDA, CACUL1, MKRN3, CDH8, OR8K1, CD8B, TERB2, TGM7, GGTLC1, POU2AF2, CREB3L2, GRM6, SAXO5, KERA, DTD2, ZFYVE26, KDR, ATG7, RBMXL1, CPT1A, TRIM73, IRS4, PRAMEF17, TGIF1, VCX3A, TAFAZZIN, ACSM2A, MST1, SLIT1, HPCAL1, ABTB3, RASA2, DYNC2I2, PIKFYVE, CPXCR1, OR5P2, GYS1, ART1, SORBS2, ANO8, KIAA1217, HLA-C, MKNK1, TP73, ROR1, MORF4L2, IER5, MECP2, RBM23, SYNE2, ARHGAP4, JPT2, GPR62, FOLH1, OR52K1, PTEN, SHPK, HACD1, FBN2, ZNRF4, SPATA31A1, BMP4, C1QTNF8, PDIA2, VAMP1, COPB2, ZHX3, OR5K3, NOXA1, TP53, RTKN2, ISLR2, JPH1, GREB1, ARHGAP39, REDIC1, CFC1

Column: oncotarget-04-572-s001.xlsx-supp_table_1d-Supplementary_Table_1d_List_of_Mutations_from_SCEP_Discovery_Samples
Caption: tumors and TP53, BAP1, CHERP, FLRT2, and RNF43 were each mutated in 2 tumors (**Supplementary Table 1a**)
Genes (74): RP2, PRICKLE2, RP1, BMAL2, ESPN, CCNB2, ACSL1, SPTA1, CNTN1, CPAMD8, FLG, ADAMTSL3, KMT2E, ADGRB3, EXO1, LDLR, SOX1, SDK1, CNKSR2, ARMC10, DNAAF4, TRIB3, DOCK7, TMEM215, ITGB5, FRYL, ANAPC2, AKAP9, TGM6, CTSS, SPECC1L, IKBKB, FMNL3, FERRY3, C6, KATNIP, MCM4, ANKRD13A, MCM5, CNGA3, XDH, ATP2A1, CCDC40, ACSL6, ANO10, SEMA6C, TEP1, ATP13A3, DST, PLEKHM3, ANO7, CA13, RAB14, GLT6D1, SOX10, CTC1, RAB3GAP2, ABCC5, KAT6B, BCOR, LRP1, MAP3K9, COL6A3, CSRNP2, BID, INTS13, RAB37, RMDN2, CDKL2, HRC, NF2, MKI67, EMC10, DTD2

Column: oncotarget-04-572-s001.xlsx-supp_table_1d-Unnamed_1
Caption: tumors and TP53, BAP1, CHERP, FLRT2, and RNF43 were each mutated in 2 tumors (**Supplementary Table 1a**)
Genes (73): CNGA3, ACSL6, ADGRB3, IKBKB, TEP1, SPTA1, CNKSR2, RAB37, TMEM215, RAB14, RP2, CCDC40, SOX10, BID, DST, DTD2, LDLR, MAP3K9, PLEKHM3, ESPN, TGM6, DOCK7, ATP2A1, CCNB2, FRYL, RAB3GAP2, CTSS, KATNIP, CA13, GLT6D1, CSRNP2, ANKRD13A, BMAL2, ABCC5, ITGB5, C6, FMNL3, HRC, MKI67, EMC10, SOX1, CDKL2, CNTN1, RP1, PRICKLE2, SDK1, XDH, AKAP9, EXO1, TRIB3, LRP1, ANO10, NF2, ADAMTSL3, FERRY3, ATP13A3, MCM4, ARMC10, ANO7, ANAPC2, KMT2E, BCOR, RMDN2, MCM5, COL6A3, SEMA6C, KAT6B, FLG, SPECC1L, ACSL1, CPAMD8, CTC1, INTS13
